Source: Rummagene, which extracts columns of genes from supplementary tables. Genes are given as human symbols even where the study used another organism, and not in the table's order.

Genes (6): CDCA2, INSIG1, KLF14, LEKR1, MAMSTR, PKD2L1
Column: OBY-33-2406.nxml-TABLE_2-Nearest_gene

Paper: PMC12636063
